Source: Rummagene, which extracts columns of genes from supplementary tables. Genes are given as human symbols even where the study used another organism, and not in the table's order.

Genes (26): CYP19A1, C3, NR5A1, TP53, SOD1, SOD3, FSHR, CAT, TG, OGG1, PAX8, AR, HOXA11, AMH, SLC5A5, CPT2, BAX, TNF, PAX2, LYZ, TTR, BCL2, CXCL12, NKX2-1, SOX9, ESR1
Column: CG-17-515.nxml--Unnamed_1
Caption: **2**  Genes identified to be altered by endocrine disruptors using toxicogenomic tools in zebrafishAMHARBAXBCL2C3CATCPT2SOD1CXCL12CYP19A1ESR1FSHRFSHβHOXA11IFNYIL-1βLYZSOD3NKX2.1NR5A1OGG1P53PAX2PAX8PPARαSLC5A5SOX9TGTNFTSHβTTR

Paper: PMC5282603
